Paper: PMC2776152
Gene lists read by software from the paper's tables and supplementary files (Rummagene). Names were converted to human gene symbols, whatever the organism studied; row order is not kept.

Column: 10585_2009_9260_MOESM3_ESM.xls-Sheet1-Table_S1_Fold_expression_changes_in_DiI_SCC_as_compared_to_DiI-_FCC_for_selected_genes_after_full_microarray_gene_expression_analysis
Caption: (XLS 18 kb)
Genes (20): TGFBR3, CCN5, CEACAM1, S100A9, CCN4, ADAM8, PRSS1, S100A7, TGFBR2, VEGFC, TWIST2, UGT2B7, IL17RA, CD9, ITGB4, S100A8, IL17F, TNF, CCN6, LAMA5

Column: 10585_2009_9260_MOESM3_ESM.xls-Sheet1-Unnamed_4
Caption: (XLS 18 kb)
Genes (19): WNT10B, ALDH1A1, BIRC3, COL16A1, MMP15, GLI3, PTCH1, SPON2, SHH, COL3A1, MMP7, WNT4, MMP14, MMP9, CD24, FGF9, WNT5A, WNT7B, CD44

Column: 10585_2009_9260_MOESM3_ESM.xls-Sheet1-Unnamed_8
Caption: (XLS 18 kb)
Genes (16): TUBA1B, DHRS9, TUBA1C, IGF1R, MAPRE2, TUBA1A, PIM1, GNL3, BCL2L2, BOK, CASP6, MAP3K1, CDKN1A, MYC, FASTK, CDK4
